Source: Rummagene, which extracts columns of genes from supplementary tables. Genes are given as human symbols even where the study used another organism, and not in the table's order.

Genes (13): KLF2, KLF13, KLF9, KLF3, KLF7, KLF11, KLF12, KLF16, KLF10, KLF4, KLF6, KLF5, KLF8
Column: ijms-24-08589.nxml--Name
Caption: (Figure 3). Here, we present the role of KLFs in PDAC development and progression (**Table 2**)  KLFs in pancreatic cancerKLF2KLF3KLF4KLF5KLF6KLF7KLF8KLF9KLF10KLF11KLF12KLF13KLF16

Paper: PMC10218095
